Paper: PMC4148116
Source: Rummagene, which extracts columns of genes from supplementary tables. Genes are given as human symbols even where the study used another organism, and not in the table's order.

Column: oncotarget-05-4990-s001.pdf-12-Unnamed_0; oncotarget-05-4990-s001.pdf-12-Unnamed_1
Caption: ibrutinib, an irreversible inhibitor of the tyrosine kinase BTK, and the mTORC1/2 inhibitor AZD2014 (**Supplemental Table 1**)
Genes (44): BBS5 BAZ1B BAX DEPP1 CFAP20 ARL6IP5 BCL2L1 BATF ABTB2 TMEM266 APBB1IP ASCL1 ADAD2 BATF3 AIM2 APBB2 ATP5MC1 ACTR3 ASGR2 BTG1 BNIP1 ARL1 AHR ALAS1 ASH1L BCL2A1 ATG101 BASP1 B3GNT7 BPI AP1S2 AFTPH BCL6 ARF3 AQP9 ANP32D ARHGEF2 BBC3 BIRC3 ATF6 ARHGAP4 AQP7 ADAM8 ABHD8

Column: oncotarget-05-4990-s001.pdf-13-Ensembl_Gene_ID
Caption: ibrutinib, an irreversible inhibitor of the tyrosine kinase BTK, and the mTORC1/2 inhibitor AZD2014 (**Supplemental Table 1**)
Genes (51): GOLM2 KNL1 CCL1 CD83 CCL22 CHI3L2 CHLSN CFB CD37 CCR7 CD40 CRYBA1 CSRP2 CD36 CD55 MAIP1 SUGCT CSNK2A1 CCT3 CTTN CD58 CFAP298 CDCA7L CCNL1 CFLAR CTSC CR2 CST7 CCDC88A CA11 CCND2 CAT CCDC28B CDKN1A C6orf58 CYREN CD80 CCR1 CD44 CLEC10A C3 CD22 CD69 CSF2 CAPZA1 CREB1 CSF3 COX4I1 CDH15 CLCN1 CAPG

Column: oncotarget-05-4990-s001.pdf-13-Gene_Symbol
Caption: ibrutinib, an irreversible inhibitor of the tyrosine kinase BTK, and the mTORC1/2 inhibitor AZD2014 (**Supplemental Table 1**)
Genes (53): CCR7 CCL5 CHI3L2 CSNK2A1 CCR1 CCND2 CFAP298 CCT3 CD69 CD58 CD37 CAPG CCL3 CST7 CTTN CFLAR CD22 CSRP2 CD80 C6orf58 CDKN1A CLCN1 CYREN CAT CSF2 CA11 CR2 CCL1 CCDC88A CDCA7L CCNL1 CTSC CFB CRYBA1 CD55 C3 CSF3 CCL4 GOLM2 CD36 CHLSN CCDC28B CD40 CLEC10A CD44 SUGCT KNL1 CAPZA1 CREB1 CDH15 CCL22 COX4I1 CD83

Column: oncotarget-05-4990-s001.pdf-14-Ensembl_Gene_ID; oncotarget-05-4990-s001.pdf-14-Gene_Symbol
Caption: ibrutinib, an irreversible inhibitor of the tyrosine kinase BTK, and the mTORC1/2 inhibitor AZD2014 (**Supplemental Table 1**)
Genes (54): FERMT3 DBI DBP FCRL2 EIF5A DDX21 DHRS12 CXCL13 CXCL9 EPSTI1 EIF5AL1 FEZ1 FEN1 EYA3 ERCC1 CXCL10 EMP3 DRAM1 CYP51A1 ERAP1 EBI3 DDX47 DDX31 CYB561 ELP2 DGCR6L RIPOR2 EFNB1 FCRL4 ECE1 CYP2J2 DENND4A DGAT2 FCAR ELF3 EIF2S3 FAM177A1 ADGRE1 DR1 DUSP2 DGUOK ELL2 EFEMP2 DPP3 CYB5A ELK1 CTU1 EXTL2 ENO1 FCAMR DMAP1 ERBIN EPHB1 FCF1

Column: oncotarget-05-4990-s001.pdf-15-Ensembl_Gene_ID
Caption: ibrutinib, an irreversible inhibitor of the tyrosine kinase BTK, and the mTORC1/2 inhibitor AZD2014 (**Supplemental Table 1**)
Genes (53): IFIT1 HSPA4L FIBP GYPC HSP90AB1 GPX1 GAS6 FHL3 GNG5 ICAM4 FRMD4A HEATR1 FKBP15 IFI35 GPR132 HLA-G HCK GTPBP4 HOXA7 HCST GRPEL1 GPR183 FUT4 GABPB2 GDF5 GNL1 GRAMD1B GNG10 ID2 HSD11B2 IFIH1 HLA-F GLDC GINS1 GNA15 IER3 FOXJ1 HSP90B1 GTF3C4 FLVCR1 HMGN4 GPR84 HADHA HSPA1B IFI44L HLA-B HNMT FUS GADD45B FLOT1 ICAM1 HLF GOLPH3L

Column: oncotarget-05-4990-s001.pdf-15-Gene_Symbol
Caption: ibrutinib, an irreversible inhibitor of the tyrosine kinase BTK, and the mTORC1/2 inhibitor AZD2014 (**Supplemental Table 1**)
Genes (55): GABPB2 IFIH1 GTF3C4 HSPA1B ID2 IFIT1 GOLPH3L HNMT IFI44L GADD45B H4C9 FRMD4A GNG5 HMGN4 HCK GNL1 GRAMD1B HADHA IFI35 ICAM4 HCST GAS6 GRPEL1 FLOT1 HSP90AB1 GINS1 FUS FOXJ1 H4C12 GNG10 HSPA4L FHL3 HLA-B FIBP ICAM1 GPR132 HSD11B2 GYPC GPX1 GTPBP4 GPR183 HLA-G HSP90B1 HEATR1 HLA-F IER3 FUT4 HOXA7 GPR84 GLDC GNA15 HLF GDF5 FLVCR1 FKBP15

Column: oncotarget-05-4990-s001.pdf-16-Ensembl_Gene_ID; oncotarget-05-4990-s001.pdf-16-Gene_Symbol
Caption: ibrutinib, an irreversible inhibitor of the tyrosine kinase BTK, and the mTORC1/2 inhibitor AZD2014 (**Supplemental Table 1**)
Genes (55): LIM2 KLF15 ILK JMJD8 IFNGR1 LAGE3 IL4I1 KYNU LACTB IL6 LTB4R ITGAX KCNN4 LYSMD2 LAMP3 LITAF JUN IFIT3 LTB LAT2 MAPK6 LIPT1 IVNS1ABP LRRC19 IL10 LYN IFT74 LTA IL2RG ITGA5 IL1B MAP3K8 LMNA LPCAT3 IRF4 IL12A LRRC32 LRG1 MAN2B1 IRF1 KIF26B INHBE IL6ST CXCL8 LYPLA2 LIMK1 IL12B LRSAM1 JUNB LMO2 KIAA0319 ITSN2 LGALS1 INSIG1 ISOC1

Column: oncotarget-05-4990-s001.pdf-17-Ensembl_Gene_ID
Caption: ibrutinib, an irreversible inhibitor of the tyrosine kinase BTK, and the mTORC1/2 inhibitor AZD2014 (**Supplemental Table 1**)
Genes (52): NKG7 NECAP2 MEPCE MASTL NFKBIE MYO7A MX2 MVK MMP7 NFKBIA NAPA MTF2 NFKB1 NCF2 MRPS7 NOB1 NOD2 NOSIP NCR1 NOC3L MID1IP1 MRTO4 NR1D2 NAGPA MREG NDUFAF4 NME1 NINJ1 NAP1L1 MCCC2 MRPS10 NFATC2 MRPL30 NUCLEOLIN MYC NDE1 NR1D1 NFKBIB NOVA1 MLLT10 NFKB2 MRPL34 MX1 MMP8 NAMPT MMP19 NOLC1 MMAB MMP9 MDH1 MCM7 NFE2L3

Column: oncotarget-05-4990-s001.pdf-17-Gene_Symbol
Caption: ibrutinib, an irreversible inhibitor of the tyrosine kinase BTK, and the mTORC1/2 inhibitor AZD2014 (**Supplemental Table 1**)
Genes (54): NME1 NFKBIA NECAP2 NDUFAF4 NFATC2 MDH1 NFE2L3 NINJ1 MMP7 MMAB MMP9 NAMPT NCR1 NOLC1 NAGPA MID1IP1 NCF2 MYO7A MEF2B NOVA1 NUCLEOLIN MVK MRPS10 MRPL34 MASTL NR1D2 NAPA MCCC2 MX2 NFKBIB NAP1L1 MARCKS MX1 NR1D1 MREG MYC MCM7 NKG7 NFKBIE NOC3L MRTO4 NOD2 NDE1 NOSIP MLLT10 MMP19 MRPL30 NOB1 MMP8 NFKB2 MRPS7 NFKB1 MEPCE MTF2

Column: oncotarget-05-4990-s001.pdf-18-Ensembl_Gene_ID; oncotarget-05-4990-s001.pdf-18-Gene_Symbol
Caption: ibrutinib, an irreversible inhibitor of the tyrosine kinase BTK, and the mTORC1/2 inhibitor AZD2014 (**Supplemental Table 1**)
Genes (55): PIK3CD P4HA1 PRMT1 PAK4 POLB PLK3 POLR2A PRKAB2 PEX13 PSMD11 PIGV PMP22 PRDM8 OXNAD1 ORMDL1 PIBF1 OAZ2 PRDM11 POLR1C PPP1R3B PLAGL1 PMAIP1 OSM POU5F1 PILRB NRXN3 POLD4 PPP1R15B PA2G4 NUF2 PRDM1 PHLDA1 PMS1 PIM1 PALM PAFAH2 PAN2 PLEK PES1 POLR3E NUP107 PDE6D PILRA OAZ1 PDGFRL PLK1 PPP5C PLXNB1 OAS3 NRAS PCYT2 PPCS POLR3A PSME1 PPFIBP1

Column: oncotarget-05-4990-s001.pdf-19-Ensembl_Gene_ID; oncotarget-05-4990-s001.pdf-19-Gene_Symbol
Caption: ibrutinib, an irreversible inhibitor of the tyrosine kinase BTK, and the mTORC1/2 inhibitor AZD2014 (**Supplemental Table 1**)
Genes (55): SDF2L1 RGS1 SCLY SAMSN1 NECTIN1 PTGES3 S100A9 RPS28 RPL7L1 RPL39L SERPINB2 RASSF4 RAB29 RAC2 S100A12 RGL1 RGS16 RPL39 RELB RPL27A PTPN7 S100A3 S100Z SELL PTGES2 RPS6KB2 PTGS2 RNF183 RPS2 SELPLG RB1 RABL2B SELENOW RS1 QTRT2 RPS8 SEMA7A RHEBL1 RNF4 S100A4 RNF121 RABL2A RFXANK RND1 PTX3 SGK1 RRP8 PTGER4 SCARB1 RB1CC1 SERPINE1 RBBP4 RASGRP1 RFTN1 SAMD9L

Column: oncotarget-05-4990-s001.pdf-20-Ensembl_Gene_ID; oncotarget-05-4990-s001.pdf-20-Gene_Symbol
Caption: ibrutinib, an irreversible inhibitor of the tyrosine kinase BTK, and the mTORC1/2 inhibitor AZD2014 (**Supplemental Table 1**)
Genes (54): STAT1 STK35 SLC25A12 TAPBP TAGLN2 SREBF2 SLC30A7 SOX8 SIRT2 SSTR2 SVIL TFAP2A SLC38A5 SLAMF8 SNX18 SIRPA STAT6 TCF20 SNRPD3 SPI1 SPATA2 STAT3 TBC1D19 SGPP2 TATDN2 SMARCA2 SLC39A3 SPNS2 STARD10 SIRPB1 TFDP3 SQSTM1 SOCS3 SYNPO SLC1A3 STX11 TCOF1 SOCS2 TFE3 STAT5A SLC16A9 SNX12 SLC7A1 ZNRD2 STXBP3 SLC39A6 SRF SPEF1 TGFB3 SRP72 SNRPB SMPD1 ELOA SH2D5

Column: oncotarget-05-4990-s001.pdf-21-Ensembl_Gene_ID; oncotarget-05-4990-s001.pdf-21-Gene_Symbol
Caption: ibrutinib, an irreversible inhibitor of the tyrosine kinase BTK, and the mTORC1/2 inhibitor AZD2014 (**Supplemental Table 1**)
Genes (54): TNF TSPAN31 TMEM53 WBP4 TRAPPC3 TRIM27 TNFRSF1A ZBTB11 TMPRSS6 TRAF3IP3 ZCCHC4 VASP TLN1 TJP2 TTC39C WDR46 TOR3A TSC22D2 TMSB4X TNFAIP2 TSR2 YWHAB TMEM141 TIMP1 UNC119 TNFAIP6 TRAF1 ZBED1 UBE2L6 USP25 URM1 TMEM109 VAV1 TRPM2 TNFSF13 YME1L1 TGM1 TNFSF13B TRIM31 TNFAIP3 VPS53 UBE2H TMEM81 YIPF3 TLR2 VSIG4 TNFSF14 TTC17 TM4SF19 TNFRSF21 TNIP3 USP2 TMEM120A USP18

Column: oncotarget-05-4990-s001.pdf-22-Ensembl_Gene_ID; oncotarget-05-4990-s001.pdf-22-Gene_Symbol
Caption: ibrutinib, an irreversible inhibitor of the tyrosine kinase BTK, and the mTORC1/2 inhibitor AZD2014 (**Supplemental Table 1**)
Genes (15): ZNF395 ZNF76 ZNF787 ZFHX2 ZNF283 ZNF221 ZNF335 ZFP36L1 ZNF581 ZNF217 ZDHHC6 ZNF530 ZNHIT1 ZMIZ2 ZNF507
